Paper: PMC9162925
Source: Rummagene, which extracts columns of genes from supplementary tables. Genes are given as human symbols even where the study used another organism, and not in the table's order.

Column: 41375_2022_1571_MOESM9_ESM.xls-sgRNA_lib-Unnamed_2; 41375_2022_1571_MOESM10_ESM.xlsx-AZA_v_DMSO-id; 41375_2022_1571_MOESM10_ESM.xlsx-Guad_v_DMSO-id
Caption: sub-library of short guide (sg) RNAs targeting ~900 genes with epigenetic functions (Supplementary Table **S7**)  Supplementary Table S7
Genes (915): A1CF, ABRAXAS1, ABRAXAS2, ACTB, ACTL6A, ACTL6B, ACTR3B, ACTR5, ACTR6, ACTR8, ADA, ADAR, ADNP, ADPRH, ADPRS, AEBP2, AICDA, AIRE, AKAP1, ALKBH1, ALKBH2, ALKBH3, ANP32A, ANP32B, ANP32E, APBB1, APC, APEX1, APOBEC1, APOBEC2, APOBEC3A, APOBEC3B, APOBEC3C, APOBEC3D, APOBEC3F, APOBEC3G, APOBEC3H, APOBEC4, ARID1A, ARID1B, ARID2, ARID4A, ARID4B, ARIH2, ARRB1, ART1, ASAP1, ASF1A, ASF1B, ASH1L, ASH2L, ASXL1, ASXL2, ASXL3, ATAD2, ATAD2B, ATAT1, ATF2, ATF7IP, ATM, ATN1, ATR, ATRX, ATXN3, ATXN3L, ATXN7, ATXN7L3, AURKA, AURKB, AURKC, BABAM1, BABAM2, BACC1, BAHCC1, BAHD1, BANP, BAP1, BARD1, BAZ1A, BAZ1B, BAZ2A, BAZ2B, BCL2, BCOR, BCORL1, BIVM-ERCC5, BMAL1, BMI1, BOP1, BPTF, BRCA1, BRCA2, BRCC3, BRD1, BRD2, BRD3, BRD4, BRD7, BRD8, BRD9, BRDT, BRMS1, BRMS1L, BRPF1, BRPF3, BRWD1, BRWD3, BUB1, BUB3, C14orf93, CAMK4, CARM1, CBX1, CBX2, CBX3, CBX4, CBX5, CBX6, CBX7, CBX8, CDA, CDC34, CDC6, CDC73, CDCA7L, CDK1, CDK17, CDK2, CDK2AP1, CDK3, CDK5, CDK7, CDK9, CDY1, CDY1B, CDY2A, CDY2B, CDYL, CDYL2, CECR2, CENPC, CHAF1A, CHAF1B, CHD1, CHD1L, CHD2, CHD3, CHD4, CHD5, CHD6, CHD7, CHD8, CHD9, CHEK1, CHRAC1, CHTOP, CHUK, CIRSR, CIT, CLNS1A, CLOCK, COMMD3-BMI1, COP1, CRB2, CREBBP, CSNK2A1, CSNK2A3, CSNK2B, CTBP1, CTBP2, CTCF, CTCFL, CTR9, CTSV, CUL1, CUL2, CUL3, CUL4A, CUL4B, CUL5, CUX1, CXXC1, DAPK3, DAXX, DCTD, DDB1, DDB2, DDX21, DDX50, DEK, DIDO1, DMAP1, DNAJC1, DNAJC2, DND1, DNMT1, DNMT3A, DNMT3B, DNMT3L, DNTTIP2, DOT1L, DPF1, DPF2, DPF3, DPPA3, DPY30, DR1, DTX3L, DZIP3, E2F6, EDF1, EED, EHMT1, EHMT2, EID1, EID2, EID2B, ELP1, ELP2, ELP3, ELP4, ELP5, ELP6, EMG1, EMSY, ENY2, EP300, EP400, EPC1, EPC2, ERBB4, ERCC5, ERCC6, ERG, ESCO1, ESCO2, EXOSC1, EXOSC2, EXOSC3, EXOSC4, EXOSC5, EXOSC6, EXOSC7, EXOSC8, EXOSC9, EYA1, EYA2, EYA3, EYA4, EZH1, EZH2, FBL, FBRS, FBRSL1, FBXL19, FBXO17, FBXO44, FBXW9, FIZ1, FKBP1A, FKBP2, FKBP5, FLYWCH1, FOXA1, FOXO1, FOXP1, FOXP2, FOXP3, FOXP4, FTSJ3, FUBP3, FUS, G2E3, GADD45A, GADD45B, GADD45G, GATAD1, GATAD2A, GATAD2B, GFI1, GFI1B, GLYR1, GPS2, GSE1, GTF2I, GTF3C4, GTF3C5, H2AZ1, HASPIN, HAT1, HCFC1, HCFC2, HDAC1, HDAC10, HDAC11, HDAC2, HDAC3, HDAC4, HDAC5, HDAC6, HDAC7, HDAC8, HDAC9, HDGF, HDGFL1, HELLS, HIF1AN, HINFP, HIRA, HIRIP3, HJURP, HLCS, HLTF, HMG20A, HMG20B, HMGB1, HMGN1, HMGN2, HMGN3, HMGN4, HMGN5, HNRNPA0, HNRNPA1, HNRNPA2B1, HOMEZ, HOXC10, HP1BP3, HPRT1, HR, HSPA1A, HSPA1B, HUWE1, IKZF1, IKZF3, ING1, ING2, ING3, ING4, ING5, INO80, INO80B, INO80C, INO80D, INO80E, INTS12, IWS1, JADE1, JADE2, JADE3, JAK2, JARID2, JDP2, JMJD1C, JMJD4, JMJD6, JMJD8, JUNB, KANSL1, KANSL2, KANSL3, KAT2A, KAT2B, KAT5, KAT6B, KAT7, KAT8, KDM1A, KDM1B, KDM2A, KDM2B, KDM3A, KDM3B, KDM4A, KDM4B, KDM4C, KDM4D, KDM4E, KDM5A, KDM5B, KDM5C, KDM5D, KDM6A, KDM6B, KDM7A, KDM8, KEAP1, KIAA1958, KIT, KMT2A, KMT2B, KMT2C, KMT2D, KMT2E, KMT5A, KMT5B, KMT5C, L3MBTL1, L3MBTL2, L3MBTL3, L3MBTL4, LAS1L, LBR, LEO1, LNX1, LRWD1, MAP3K12, MAP3K7, MAPKAPK3, MASTL, MAX, MAZ, MBD1, MBD2, MBD3, MBD4, MBD5, MBD6, MBIP, MBTD1, MCL1, MCM6, MCRS1, MDC1, MEAF6, MECOM, MECP2, MEN1, METTL8, MGA, MGMT, MIS12, MIS18A, MIS18BP1, MLLT1, MLLT10, MLLT6, MORF4L1, MORF4L2, MOV10, MPHOSPH8, MRGBP, MSH6, MSL1, MSL2, MSL3, MST1, MTA1, MTA2, MTA3, MTF2, MTR, MYB, MYBBP1A, MYC, MYO1C, MYSM1, NAA10, NAA15, NAA60, NAP1L1, NAP1L2, NAP1L3, NAP1L4, NASP, NAT10, NBN, NCOA1, NCOA2, NCOA3, NCOA6, NCOR1, NCOR2, NEDD4L, NEK6, NEK9, NFRKB, NFYB, NFYC, NIPBL, NOC2L, NONO, NPAS2, NPM1, NPM2, NR0B2, NR2C1, NSD1, NSD2, NSD3, NSL1, NUCLEOLIN, OGA, OGT, OIP5, ORC1, PADI1, PADI2, PADI3, PADI4, PADI6, PAF1, PAG1, PAGR1, PAK2, PARG, PARP1, PARP10, PARP11, PARP12, PARP14, PARP16, PARP2, PARP3, PARP4, PARP6, PARP8, PARP9, PAX5, PAX6, PAX9, PAXIP1, PBK, PBRM1, PBX1, PCGF1, PCGF2, PCGF3, PCGF5, PCGF6, PCMT1, PCNA, PDP1, PELP1, PHC1, PHC2, PHC3, PHF1, PHF10, PHF11, PHF12, PHF13, PHF14, PHF19, PHF2, PHF20, PHF20L1, PHF21A, PHF21B, PHF23, PHF3, PHF5A, PHF6, PHF7, PHF8, PHIP, PHRF1, PIWIL4, PKM, PKN1, PKNOX1, POGZ, POLA1, POLE3, POLR2B, PPARGC1A, PPIB, PPM1G, PPP2CA, PPP4C, PPP4R2, PPP4R3A, PPP4R3B, PRDM1, PRDM10, PRDM11, PRDM12, PRDM13, PRDM14, PRDM15, PRDM16, PRDM2, PRDM4, PRDM5, PRDM6, PRDM7, PRDM8, PRDM9, PRKAA1, PRKAA2, PRKAB1, PRKAB2, PRKAG1, PRKAG2, PRKAG3, PRKCA, PRKCB, PRKCD, PRKDC, PRMT1, PRMT2, PRMT3, PRMT5, PRMT6, PRMT7, PRMT8, PRMT9, PRPF31, PRR14, PSD3, PSIP1, PSMB1, PTGS2, PWWP3B, PYGO1, PYGO2, RAD18, RAD51, RAD54B, RAD54L, RAD54L2, RAG1, RAG2, RAI1, RARA, RB1, RBBP4, RBBP5, RBBP7, RBX1, RC3H1, RCC1, RCOR1, RCOR3, RERE, REST, RFX5, RFXANK, RFXAP, RING1, RIOX1, RIOX2, RLIM, RMI1, RNF168, RNF17, RNF2, RNF20, RNF217, RNF40, RNF8, RPA1, RPS19BP1, RPS6KA3, RPS6KA4, RPS6KA5, RRM1, RRP8, RSF1, RUNX1, RUVBL1, RUVBL2, SAFB, SAP130, SAP18, SAP25, SAP30, SAP30L, SATB1, SATB2, SCMH1, SCML2, SCML4, SENP1, SENP3, SET, SETD1A, SETD1B, SETD2, SETD3, SETD4, SETD5, SETD6, SETD7, SETDB1, SETDB2, SETMAR, SF3B1, SF3B3, SFMBT1, SFMBT2, SFPQ, SGF29, SHPRH, SIAH2, SIK1, SIN3A, SIN3B, SIRT1, SIRT2, SIRT3, SIRT4, SIRT5, SIRT6, SIRT7, SKIC8, SKP1, SLF1, SLK, SMARCA1, SMARCA2, SMARCA4, SMARCA5, SMARCAD1, SMARCAL1, SMARCB1, SMARCC1, SMARCC2, SMARCD1, SMARCD2, SMARCD3, SMARCE1, SMN1, SMN2, SMNDC1, SMYD1, SMYD2, SMYD3, SMYD4, SMYD5, SNAI2, SND1, SP1, SP100, SP110, SP140, SP140L, SPEN, SPOP, SRCAP, SRSF1, SRSF3, SS18L1, SS18L2, SSRP1, STK31, STK4, SUB1, SUDS3, SUPT16H, SUPT3H, SUPT6H, SUPT7L, SUV39H1, SUV39H2, SUZ12, SYNCRIP, TADA1, TADA2A, TADA2B, TADA3, TAF1, TAF10, TAF12, TAF1L, TAF2, TAF3, TAF4, TAF5, TAF5L, TAF6, TAF6L, TAF7, TAF8, TAF9, TAF9B, TBL1XR1, TCF20, TDG, TDRD3, TDRD5, TDRD7, TDRD9, TDRKH, TET1, TET2, TET3, TEX10, TFDP1, TFPT, TIPARP, TLE1, TLE2, TLE4, TLK1, TLK2, TNP1, TNP2, TNRC18, TONSL, TOP2A, TOP2B, TOX4, TP53, TP53BP1, TRDMT1, TRIM13, TRIM16, TRIM24, TRIM27, TRIM28, TRIM33, TRIM37, TRIM5, TRIM66, TRRAP, TSSK6, TTK, TYW5, UBA1, UBA7, UBE2A, UBE2B, UBE2C, UBE2D1, UBE2D3, UBE2E1, UBE2E3, UBE2H, UBE2I, UBE2M, UBE2N, UBE2Q2, UBE2T, UBE3A, UBE4A, UBN1, UBR1, UBR2, UBR3, UBR4, UBR5, UBR7, UCHL5, UHRF1, UHRF2, UIMC1, USF2, USP11, USP12, USP13, USP15, USP16, USP17L2, USP21, USP22, USP27X, USP3, USP34, USP35, USP36, USP44, USP46, USP49, USP51, USP7, UTY, VDR, VPS72, VRK1, VRK2, WAC, WDR5, WDR77, WDR82, WIZ, WNT5A, WSB2, YAF2, YEATS2, YEATS4, YWHAB, YWHAE, YWHAQ, YWHAZ, YY1, YY2, ZBTB12, ZBTB16, ZBTB33, ZBTB40, ZBTB7C, ZBTB9, ZCWPW1, ZFP57, ZGPAT, ZHX1, ZHX2, ZHX3, ZMYM2, ZMYM3, ZMYND11, ZMYND8, ZNF217, ZNF516, ZNF532, ZNF541, ZNF592, ZNF687, ZNF711, ZNF740, ZNF787, ZNHIT1, ZRANB3, ZSCAN21, ZZZ3

Column: 41375_2022_1571_MOESM4_ESM.docx-0-Gene
Caption: IDH2 mutations compared to those who were wild type at these loci (Supplementary Table **S2**)  Supplementary Table S2
Genes (5): DNMT3A, IDH2, RHOA, TET2, TP53

Column: 41375_2022_1571_MOESM3_ESM.docx-0-ALK
Caption: smaller capture set was 435 kb and included genes as listed in Supplementary Table **S1**  Supplementary Table S1
Genes (8): ARID1A, ATM, B2M, BCOR, BRAF, CARD11, CD28, CD58

Column: 41375_2022_1571_MOESM3_ESM.docx-0-DNMT3A
Caption: smaller capture set was 435 kb and included genes as listed in Supplementary Table **S1**  Supplementary Table S1
Genes (8): FYN, GTF2I, IDH2, JAK1, JAK2, JAK3, KDM6A, KRAS

Column: 41375_2022_1571_MOESM3_ESM.docx-0-LCK
Caption: smaller capture set was 435 kb and included genes as listed in Supplementary Table **S1**  Supplementary Table S1
Genes (8): NCOR1, NOTCH1, PIK3R1, PLCG1, PRDM1, PRKCB, PTPN6, RHOA

Column: 41375_2022_1571_MOESM3_ESM.docx-0-SETD2
Caption: smaller capture set was 435 kb and included genes as listed in Supplementary Table **S1**  Supplementary Table S1
Genes (8): STAT3, STAT5B, TET1, TET2, TET3, TP53, VAV1, VAV2
